Source: Rummagene, which extracts columns of genes from supplementary tables. Genes are given as human symbols even where the study used another organism, and not in the table's order.

Genes (6): CYYR1, SCAF4, CSTB, BACE2, MRPL39, RRP1
Column: fgene-12-803683.nxml--Gene_Name
Caption: of 74% of genes (14 of 18) deleted on the ring chromosome (Figure 4D; **Table 1**)  Expression of mirrored genes on chromosome 21 (RD_P26 compared to DSm). Genes were filtered for significantly differential expression and marked if related to Down Syndrome (bold, unfiltered list in Supplementary Table S7) and hemizygous in RD_P26 (underlined, unfiltered list in Supplementary Table S9)Fold Change (log2)MRPL39JAM2CYYR1ADAMTS1SCAF4ETS2BACE2PDE9AWDR4CSTBRRP1LRRC3UBE2G2SUMO3PTTG1IPFAM207AADARB1LSSMCM3APYBEYC21orf58PCNTPRMT2

Genes (26): ETS2, ERG, PFKL, OLIG1, SIM2, CBR1, ITSN1, ADAMTS1, OLIG2, PCP4, SYNJ1, MRPS6, S100B, COL6A1, RCAN1, GART, GRIK1, SOD1, JAM2, APP, DSCAM, PTTG1IP, SLC19A1, DYRK1A, HMGN1, RUNX1
Column: DataSheet1.xlsx-Table_S7-Table_S7_Down_Syndrome_risk_genes
Caption: Click here for additional data file

Genes (27): DYRK1A, CBR1, OLIG2, DSCAM, SOD1, PCP4, MRPS6, ERG, OLIG1, SLC19A1, APP, HMGN1, RCAN1, PFKL, PTTG1IP, ETS2, SYNJ1, ADAMTS1, JAM2, ITSN1, SIM2, COL6A1, RUNX1, GRIK1, CRLF2, GART, S100B
Column: DataSheet1.xlsx-Table_S8-Table_S8_Raw_RNA-Seq_without_QC_filtered_for_DS_risk_genes; DataSheet1.xlsx-Table_S8-Unnamed_12; DataSheet1.xlsx-Table_S8-Unnamed_13
Caption: Click here for additional data file

Genes (482): HGSNAT, COL26A1, MGST1, FOLH1, GYPC, UGT8, NPPC, SMOC2, SEC14L5, CYYR1, PDE7B, RPH3AL, SLC4A4, TGFB2, TPM1, COL9A1, FRRS1, C2orf72, CEMIP2, CYRIA, SMOC1, EGR1, TRMT9B, HLA-DMB, PDZRN4, FAM107A, NTNG2, WNT4, VARS2, EML1, HSPB8, SOD1, SULF2, COCH, NALCN, FHL1, MPP1, NR4A3, YBEY, MYORG, KRT18, MCHR1, IER3, TAGLN3, ADCY8, SCUBE1, RASL11B, TRNP1, GALNT6, PGPEP1, NHS, MAP1A, TRAK1, ZP3, KAT2B, NELL2, KCNIP1, ST3GAL1, IL17RD, TMEM229B, TMEM38B, CDC25B, NINL, PDPR, H3C6, CYBRD1, DACH2, PCDHA10, SLC22A23, ZDHHC9, MRAP2, EPHA7, PTGR1, BMP4, APCDD1, MACIR, XPNPEP2, IL4R, GNG2, DRC4, CREBZF, APOE, ST8SIA4, ZC3H12C, ANXA4, LOC400499, GORAB, MYO3A, ISCA1, EFNA5, TNFRSF11B, MMD, MNS1, BMP3, PAX3, MMP2, CCNG2, KLHL14, FJX1, CDH20, NMU, HPDL, PLEKHA2, CHRNB4, PPM1J, CHST15, SORCS1, RALYL, CD44, JPH1, GOPC, ZNF662, CLEC18B, ECM1, PDE9A, ZDHHC22, PDE1C, ELOVL7, PCDH10, PLEKHA6, ABHD5, PRR16, KCNJ5, MAML3, ZNF462, ITPR3, ADAMTS16, PCDHGB7, ZIC3, ELOVL2, ENTREP2, RTN1, PLXNA4, IL10RB, MCM3AP, PRADC1, CCDC3, CD81, ITM2A, FHDC1, SOX5, POTEF, ACVR2A, CORO2B, SEPTIN11, FRMD4A, SYT10, PRMT8, TCERG1L, PCDHB2, ALK, CCND1, PLCB4, ANK1, PCDH15, GLP1R, LOC122319436, GRIN3A, EBF1, PIM1, ABLIM1, ASS1, KIRREL3, OR4F17, PCDHA6, PMAIP1, NMRK1, SUMO3, WDR4, ZNF217, FOSB, DHRSX, DHRS7, ZMAT4, LTBP1, ANO4, TIAM2, CRYBA1, SLX9, LRIG1, EN1, ACSS2, ELFN2, FAM167A, PTX3, ZNF382, RAB3B, FSBP, B4GALNT1, CDO1, F2RL1, BICD1, RHBDL3, ZIC1, SDSL, RASSF10, COL11A1, SCAF4, SCN2A, ESYT1, KCNJ6, CYP4V2, MSX2, UBE2G2, ULBP1, TMTC1, INKA2, GLT8D2, ZNF714, MYLK, IL18BP, CD109, ADM, UNC5C, MGAT5, GSTM3, CD9, DCHS2, FBXO36, PBX1, JUP, RSPH4A, ATF3, ILDR2, SOWAHB, IRX6, CDH8, REEP1, ITSN2, AVPR1A, ADCY2, SPOCK3, CYP1B1, SCUBE2, CNTNAP3B, MKX, PCDH19, PCNT, KCTD12, ABCA1, EPB41L1, APOLD1, CA12, FBN2, TIMP2, ADO, JCAD, MECOM, SOCS3, CLMN, LRRC8B, TMEM158, THSD7A, YPEL2, FRZB, MTTP, VCAM1, CLCN4, CCN3, USP44, RFLNB, UBE2E3, CNTN1, MAN1A1, EGFLAM, MTUS1, REPS2, PTPRO, QPCTL, PCDHGC4, SOST, CD58, BMP2K, CCND2, MAP3K13, GOLGA4, PEG3, PDLIM1, LZTS1, TXNIP, ANKHD1, HS3ST3B1, BMPR1B, SHISA3, TRIM24, SGSM1, HOXA2, FKBP5, FOS, PAK1, DLGAP1, PRSS35, UNC5B, N4BP2L1, EGR2, STOX2, SMIM14, MRPL39, GGCX, BACE2, GBX2, MSRA, S100A11, MATN3, LRRCC1, APELA, SGK1, ZNF749, NEDD4, EDRF1, OCIAD2, WSCD2, SHISA9, INHBA, SYNDIG1, CECR2, IFRD2, LSS, CHAT, VAMP8, C1RL, LDHA, PRTG, OLFML2A, SHISAL1, LRRC3, KCNS3, GLRB, NXT2, PCDHGA11, TACR3, RGPD1, KHDRBS3, BNC2, DIRAS2, RRP1, ZNF100, DIXDC1, POU4F2, CDH2, PRNP, ADORA2B, PIMREG, PTTG1IP, ATP1B2, LRRTM3, KLHDC8A, LRRC8C, ONECUT1, NCAN, SYT2, BMF, FOSL2, SPRY4, ARL4A, CPT1B, PADI2, LASP1NB, FHL2, SCG2, MAMDC2, JAM2, RGS6, TNFRSF1B, NFIA, PAPLN, WNT2B, SLC44A5, FUT9, ZNF726, PLAAT1, MBOAT1, ENPP2, GREB1L, PROX1, ZNF548, MLLT3, ARHGAP28, GABRA3, SEH1L, PABPC5, POMZP3, ANGPTL1, PHOX2B, ADAMTS1, TAL2, CAMKV, NAIP, ADHFE1, PSPH, ZNG1E, PTPRZ1, RANBP17, CAVIN1, NTRK2, MAOA, TAP1, HS3ST1, NEDD4L, DACT1, SCUBE3, C21orf58, ZIC5, GDF6, AHNAK, EDN1, CDH9, TCF19, CTXND1, NAV1, ZCCHC24, PI15, MYO5B, PRMT2, GPC6, FRMPD2, GHR, IL6R, RNF43, XKR4, NUTM2B, KCNC1, CSPG5, LEF1, ZIC2, FAT3, GALNT18, TNNI1, MEOX1, ALDH1L2, TBC1D3, SFRP1, TNFRSF12A, ARHGAP11B, MYBPC1, OLIG3, GSTM4, PLP1, FGF10, DCDC1, TNS2, RCAN2, COL23A1, ZBTB16, GATA2, CA11, ZIC4, NANOS1, TMEM130, ASXL3, TENM1, ITSN1, NTNG1, GSTT2B, CNTNAP3, AFF3, DLG2, TENT5B, SPARCL1, TSHZ3, ADARB1, SFRP2, TTLL3, MUC1, RGPD2, BTG1, CSTB, ABCA9, TRAPPC4, TSHZ2, TSPYL5, ETS2, CHST7, RHOB, SLIT2, ATP6V1B1, ZFHX3, PARD3B, RAB3A, VSTM4, NEIL2, SIPA1L2
Column: DataSheet1.xlsx-Table_S9-Table_S9_Raw_RNA-Seq_after_QC_filtered_marked_for_mirrored_expression_shared_protein-coding_genes_only
Caption: Click here for additional data file

Genes (482): TNFRSF12A, NINL, TIAM2, BTG1, ADO, NTRK2, CA12, MLLT3, IL17RD, TNS2, UNC5C, LRRTM3, ZNF726, C21orf58, ZP3, COL9A1, UBE2E3, MATN3, TACR3, GATA2, DIRAS2, ISCA1, COCH, RTN1, PAK1, MRAP2, ATF3, NUTM2B, OR4F17, PLXNA4, PTPRZ1, SGSM1, ARL4A, HS3ST3B1, ADARB1, PRADC1, FOS, TAP1, CD109, SOWAHB, PSPH, BACE2, CDH9, MUC1, PRNP, C1RL, THSD7A, GALNT6, CCND1, GLP1R, NTNG1, MEOX1, NAIP, GBX2, BMF, SFRP2, PAPLN, ELOVL7, CD58, IFRD2, KLHL14, MMP2, EGR1, DCDC1, PLEKHA2, ADCY8, SLC4A4, APCDD1, UGT8, DLGAP1, PDE7B, PTTG1IP, CDH8, NALCN, ANXA4, FOSL2, ANO4, GDF6, EGR2, HS3ST1, SPRY4, PRTG, CCNG2, RGS6, CA11, DIXDC1, ZNF548, SUMO3, FRMD4A, FAM167A, ALK, MRPL39, CYYR1, PDZRN4, NR4A3, PABPC5, USP44, KHDRBS3, SEPTIN11, BMP4, ABCA9, CNTNAP3, CD81, TNFRSF1B, MYORG, ZMAT4, TXNIP, CD9, GREB1L, SDSL, MAP1A, HOXA2, GSTM3, MMD, PRMT2, PDPR, OLFML2A, MKX, GSTM4, KCNJ6, TRAK1, JAM2, ANKHD1, ADAMTS1, RANBP17, LZTS1, CHN2, POMZP3, GOLGA4, FSBP, SFRP1, IL6R, PCDH19, TENT5B, RPH3AL, PEG3, JPH1, LEF1, PLP1, CHRNB4, CAMKV, CDH2, TRAPPC4, MTUS1, FAT3, NCAN, ENTREP2, MBOAT1, NMU, TMTC1, AVPR1A, ZDHHC22, YPEL2, TRNP1, TRIM24, CDC25B, MYO5B, ECM1, KLHDC8A, RSPH4A, CSTB, LRRCC1, ARHGAP28, SPARCL1, TSHZ3, BMP3, SCAF4, CNTN1, MGST1, TSPYL5, CCND2, INHBA, INKA2, MAML3, S100A11, ETS2, NELL2, QPCTL, RAB3A, APOE, AHNAK, RAB3B, HGSNAT, ACSS2, PIMREG, FOSB, GORAB, PDE1C, GNG2, EGFLAM, ST3GAL1, RGPD2, FGF10, PCDHGB7, NXT2, SYT2, RNF43, KAT2B, TNFRSF11B, FUT9, GSTT2B, CTXND1, HSPB8, SOD1, KCTD12, TMEM38B, MNS1, RGPD1, ZBTB16, MYO3A, TMEM158, NTNG2, APELA, ZIC4, SIPA1L2, SCUBE2, NEDD4, MECOM, SPOCK3, KCNC1, LTBP1, ULBP1, IER3, PCNT, MGAT5, ILDR2, ESYT1, CHST15, APOLD1, PLAAT1, CYRIA, WNT2B, ZNF382, ZNF100, BMPR1B, C2orf72, NPPC, PADI2, FBN2, FBXO36, SHISAL1, GPC6, STOX2, YBEY, CYBRD1, REEP1, ASS1, CLCN4, TGFB2, F2RL1, ZCCHC24, UBE2G2, VAMP8, DLG2, SOCS3, PARD3B, WSCD2, LSS, MCM3AP, CD44, ST8SIA4, TMEM229B, GRIN3A, SMOC1, SLX9, FRZB, PDE9A, KCNJ5, MSX2, ARHGAP11B, TCF19, MAOA, JCAD, ADM, WDR4, COL26A1, LRRC3, NHS, CEMIP2, KCNIP1, POTEF, CLMN, TMEM130, SOST, MAP3K13, IRX6, PRR16, GYPC, MYLK, SULF2, MAMDC2, AFF3, GHR, ENPP2, OLIG3, EFNA5, WNT4, FOLH1, ZNF714, RASSF10, SYT10, ITSN1, EDN1, VARS2, PBX1, XPNPEP2, TSHZ2, SYNDIG1, ITPR3, CCN3, ATP6V1B1, MT-ND6, MACIR, TTLL3, H3C6, LRIG1, RALYL, CYP4V2, TIMP2, ANK1, SORCS1, COL23A1, CPT1B, RRP1, SCN2A, MAN1A1, HLA-DMB, CSPG5, ZIC5, CHST7, VSTM4, BMP2K, DACH2, FKBP5, EN1, MPP1, NMRK1, LRRC8C, DHRS7, EML1, PMAIP1, CDO1, CDH20, ACVR2A, POU4F2, ABCA1, CAVIN1, ASXL3, LDHA, ZNG1E, XKR4, VCAM1, UNC5B, ITSN2, FHL1, ONECUT1, SGK1, SOX5, KIRREL3, ADORA2B, GOPC, RCAN2, NAV1, LRRC8B, ZNF217, PCDH15, PCDHB2, NEDD4L, GLT8D2, ATP1B2, TAL2, EPB41L1, GABRA3, PHOX2B, DACT1, IL10RB, PCDHGA11, PLEKHA6, HPDL, PROX1, SHISA9, ZIC2, JUP, CECR2, FRMPD2, PPM1J, GGCX, ZIC3, ZNF749, PTX3, N4BP2L1, FHDC1, ALDH1L2, ELOVL2, REPS2, SLC44A5, PIM1, SEC14L5, SEH1L, FRRS1, EDRF1, SCUBE3, PTPRO, MCHR1, ADAMTS16, FHL2, BICD1, CYP1B1, CNTNAP3B, ZC3H12C, CORO2B, SMIM14, NFIA, ADHFE1, PAX3, TBC1D3, COL11A1, ZNF462, ADCY2, ITM2A, ZFHX3, TPM1, RASL11B, PTGR1, OCIAD2, KRT18, RFLNB, GLRB, SCUBE1, EPHA7, PGPEP1, TAGLN3, NEIL2, MSRA, SHISA3, FAM107A, BNC2, GALNT18, ZIC1, CRYBA1, SLIT2, IL4R, ANGPTL1, LASP1NB, SLC22A23, CCDC3, PRSS35, ELFN2, TENM1, SCG2, MTTP, IL18BP, B4GALNT1, SMOC2, TNNI1, FJX1, KCNS3, TCERG1L, EBF1, ZDHHC9, MYBPC1, PCDHA10, PLCB4, DHRSX, ABHD5, PCDH10, CHAT, RHOB, PI15, ZNF662, PCDHGC4, NANOS1, DCHS2, CLEC18B, PRMT8, DRC4, ABLIM1, RHBDL3, CREBZF, PDLIM1, PCDHA6, TRMT9B
Column: DataSheet1.xlsx-Table_S9-Unnamed_12; DataSheet1.xlsx-Table_S9-Unnamed_13
Caption: Click here for additional data file

Genes (18): LSS, MCM3AP, U2AF1, C21orf58, WDR4, SLC37A1, SUMO3, PCNT, LRRC3, PDE9A, SLC19A1, POFUT2, UBE2G2, ADARB1, PRMT2, DIP2A, YBEY, PTTG1IP
Column: DataSheet1.xlsx-Table_S10-Table_S10_Gene_overview_for_haploinsufficiency_hypothesis
Caption: Click here for additional data file

Paper: PMC8854775
